Paper: PMC12571847
Source: Rummagene, which extracts columns of genes from supplementary tables. Genes are given as human symbols even where the study used another organism, and not in the table's order.

Column: Table1.docx-0-AP3B1
Genes (8): CORO1A, CDC42, CTPS1, FAAP24, CD70, CTLA4, AP3D1, FCGR3A

Column: Table1.docx-0-GATA2
Genes (8): HAVCR2, IKZF2, LIG4, IRF8, LRBA, IL2RB, ITK, IKZF3

Column: Table1.docx-0-LYST
Genes (8): NLRC4, NFKB1, PIK3CD, MCM4, PIK3CG, MCM10, MAGT1, PIK3R1

Column: Table1.docx-0-PRF1
Genes (7): RASGRP1, SH2D1A, CARMIL2, RHOG, PRKCD, PTEN, SLC7A7

Column: Table1.docx-0-STK4
Genes (8): STXBP2, TET2, ZAP70, STX11, XIAP, UNC13D, CD27, TNFRSF9

Column: Table1.docx-1-Gene
Genes (5): UNC13D, AP3D1, LYST, PRF1, RASGRP1

Column: Table1.docx-2-Gene
Genes (17): UNC13D, PIK3CG, TNFRSF9, FAAP24, LYST, PIK3CD, GATA2, ZAP70, LIG4, MCM4, HAVCR2, IL2RB, ITK, CD70, AP3D1, LRBA, PRF1
